Paper: PMC12075471
Source: Rummagene, which extracts columns of genes from supplementary tables. Genes are given as human symbols even where the study used another organism, and not in the table's order.

Column: 41598_2025_Article_728.nxml-Table_2-Unnamed_0
Genes (7): F10 F11 F12 F3 F5 F7 F8

Column: 41598_2025_Article_728.nxml-Table_3-Function; 41598_2025_Article_728.nxml-Table_5-Function
Genes (10): ATP5PF F10 F11 F12 F2 F3 F5 F7 F8 F9

Column: 41598_2025_Article_728.nxml-Table_8-Function
Genes (12): ATP5PF F10 F11 F12 F2 F3 F5 F7 F8 F9 HMBS PIPOX
